Paper: PMC5288315
Source: Rummagene, which extracts columns of genes from supplementary tables. Genes are given as human symbols even where the study used another organism, and not in the table's order.

Column: mmc1.xlsx-Sheet13-Supplymentary_Table_1_List_of_membrane_proteins_increased_in_EPSIN_3-knockdown_cells
Caption: were shown to be highly expressed in EPSIN 3-knockdown cells compared with siEGFP-transfected cells (**Supplementary Table 1**)  Supplementary Table 1.List of membrane proteins increased in EPSIN 3-knockdown cells
Genes (36): ADGRE2, ANO1, ANO6, ARSK, BPNT2, BSCL2, CD22, CD44, CD47, CD63, CHST3, CSPG5, DPP4, EPHA3, EPN1, GOLM2, IGSF3, ITPR1, KLK6, LAMP2, LRP1, LRP11, LRP1B, LRP2, MANBA, MFGE8, MSLN, NOP56, P4HA1, POMT2, ROR1, SRPRA, SUN1, SYT1, TFPI, WNT7A
